Paper: PMC11190585
Gene lists read by software from the paper's tables and supplementary files (Rummagene). Names were converted to human gene symbols, whatever the organism studied; row order is not kept.

Column: CNR2-7-e2107-s003.xlsx-GWAS_variants-2_or_more_cancers-UPSTREAM_GENE_ID
Genes (13): SMIM38, PTHLH, TERT, TTLL1, OR2B2, ZNF322, CLPTM1L, SNTA1, CDH15, TRIM38, STN1, ZNF184, CCDC170

Column: CNR2-7-e2107-s007.xlsx-BABAM1-TF_Name
Genes (28): NFATC1, POU2F3, ETS2, ZNF423, IRF8, NR1H4, PCBP1, NFKB1, ZEB1, KLF12, STAT3, BRCA1, MZF1, PPARA, SPI1, CTCF, MAFB, GTF2IRD1, HNF4A, REL, MAFA, STAT5A, TEAD1, SOX4, RELA, LEF1, STAT6, YY1
